Paper: PMC11873801
Source: Rummagene, which extracts columns of genes from supplementary tables. Genes are given as human symbols even where the study used another organism, and not in the table's order.

Column: ccr-24-1814_supplemental_table_1_suppts1.xlsx-Sheet1-Supplemental_Table_1_List_of_152_genes_on_PredicineCARE_panel
Genes (146): ABRAXAS1, AKT1, AKT2, AKT3, ALK, APC, AR, ARAF, ARID1A, ATM, ATRX, BAP1, BARD1, BCL2, BRAF, BRCA1, BRCA2, BRIP1, BTK, CCND1, CCND2, CCND3, CCNE1, CCNE2, CD74, CDH1, CDK12, CDK2, CDK4, CDK6, CDKN2A, CHEK1, CHEK2, CTNNB1, CXCR4, CYP2C19, CYP2D6, CYP3A4, DAXX, DDR2, DPYD, E2F1, EGFR, EPCAM, ERBB3, ERCC1, ESR1, EZH2, FANCA, FANCC, FANCF, FANCG, FANCL, FAT1, FBXW7, FEN1, FGFR1, FGFR2, FGFR3, FGFR4, FLT3, FOXA1, FOXL2, FZR1, GEN1, GNA11, GNAQ, GNAS, GSTP1, HNF1A, HOXB13, HRAS, IDH1, IDH2, JAK2, JAK3, KDM6A, KIT, KMT2C, KRAS, MAPK1, MAPK3, MDM2, MET, MRE11, MSH2, MSH6, MTHFR, MTOR, MYC, MYCN, MYD88, NBN, NF1, NFE2L2, NOTCH1, NPM1, NRAS, NTRK1, NTRK2, NTRK3, PALB2, PDGFRA, PIK3CA, PIK3CB, PIK3R1, PIK3R2, PLCG2, POLE, PPP2R1A, PRKACA, PRKCA, PRKCB, PRKCH, PRKDC, PTEN, PTPN11, RAD50, RAD51, RAD51B, RAD51C, RAD51D, RAD52, RAF1, RB1, RET, RHEB, RHOA, RIT1, RNF43, ROS1, SDHB, SMAD4, SMO, SPOP, STAG2, STK11, TERT, TMPRSS2, TP53, TSC1, TSC2, UGT1A1, VHL, XPC, XRCC1
